Source: Rummagene, which extracts columns of genes from supplementary tables. Genes are given as human symbols even where the study used another organism, and not in the table's order.

Genes (5): IL1B, MMP2, MMP9, CCL2, IL6
Column: 13020_2021_Article_446.nxml--Target
Caption: Docking scores (ranging from 0 to **1**)  Docking scores and relevant results of hub targets and key compounds of GZDIL-6CCL2IL-1βMMP-9MMP-2

Paper: PMC8077739
